Gene lists read by software from the paper's tables and supplementary files (Rummagene). Names were converted to human gene symbols, whatever the organism studied; row order is not kept.

Genes (7): PARP1 P4HA1 MMP13 MMP14 MMP9 PLOD2 GAPDH
Column: 41598_2017_Article_11256.nxml--mRNA
Caption: to manufacturer’s protocol using Promega RT-PCR kit for the primer sequences listed in Table **1**  Primer sequences of mRNAsROMO-1ReverseMMP-9MMP-13MMP-14PARP-1PLOD2HIF-1αP4HA1Col 1aCol IVGAPDH

Paper: PMC5589897
